Paper: PMC8232324
Source: Rummagene, which extracts columns of genes from supplementary tables. Genes are given as human symbols even where the study used another organism, and not in the table's order.

Column: entropy-23-00751.nxml--Label
Caption: The robot sensor and actuator mixed faults studied in this paper are listed in **Table 3**  Investigated Sensor and actuator fault typeF1F2F3F4F5F6F7F8F9F10
Genes (8): F2 F10 F9 F7 F3 ATP5PF F8 F5
